Gene lists read by software from the paper's tables and supplementary files (Rummagene). Names were converted to human gene symbols, whatever the organism studied; row order is not kept.

Genes (536): ABCA13, ABCB5, ABCC2, ABCC9, ACP5, ACSL5, ACTBL2, ACTC1, ACTN2, ADAMTS16, ADAMTS4, ADAMTSL1, ADARB1, ADCY6, ADGRG1, ADM, AJAP1, ALOXE3, ALPL, AMZ1, ANK3, ANKRD27, ANKRD34B, ANO1, ANO2, ANXA3, APOL1, APOL3, APOL6, ARHGAP19, ARHGDIA, ARSJ, AS3MT, ATL3, ATP1A2, ATP6V0E1, ATP8B1, AVPI1, AVPR2, AZGP1, B4GALT1, BCAN, BCL2A1, BHLHE41, BIK, BIRC3, BMP6, BTBD3, C16orf46, C16orf96, C1S, C3, CA8, CALB2, CALHM5, CARD14, CASS4, CAVIN2, CBR3, CCDC177, CCDC78, CCDC80, CCL20, CCL5, CCN1, CCNA1, CCRL2, CD14, CD22, CD37, CD70, CD74, CD82, CDH15, CDH22, CDK15, CEACAM1, CFB, CHN2, CHST2, CHST4, CIITA, CIMAP1B, CITED1, CLCN4, CLDND1, CLEC11A, CLEC2B, CNIH3, COL11A2, COL15A1, COL16A1, COL17A1, COL4A4, COL6A3, COL7A1, COX7A1, CPED1, CPNE5, CPT1A, CREB3L2, CRISPLD2, CRLF2, CRYBG1, CSF1, CSF2, CSF2RB, CSRP1, CTDSP1, CTDSP2, CTNNA2, CTSS, CXCL1, CXCL10, CXCL11, CXCL14, CXCL2, CXCL5, CXCL8, CXXC4, CYP11A1, CYP27B1, CYTH4, DAPP1, DBH, DDAH1, DDO, DDTL, DDX60, DEPP1, DERL3, DGAT2, DGKG, DHX58, DLL1, DOC2B, DPP4, DRP2, DUSP1, DUSP23, EBI3, EDN1, EGR1, ELF3, EMP1, ENC1, ENO3, ENPP2, EPHA7, ERVV-2, ESM1, ETV7, EVA1A, F2RL2, FAAH2, FAM110D, FAM167A, FAM43A, FBLIM1, FCHO2, FGF18, FOXF1, FRMD4A, FZD9, G0S2, GALNT2, GALNT3, GALNT5, GALNT9, GBP4, GBP5, GCNT2, GDA, GFRA1, GGT1, GINM1, GLI1, GMFG, GNA12, GNG2, GNG5, GNPDA1, GOLGA7B, GP6, GPR132, GPR17, GPR35, GPR88, GPRC5A, GPRC5D, GRB10, GRIA4, GUCY1A2, H1-2, H2AC11, H2AC25, H2BC21, H2BC26, H3C10, H6PD, HAGHL, HCAR1, HCN4, HDAC9, HELZ2, HERC5, HEY1, HFE, HHIPL2, HLA-A, HLA-B, HLA-DOB, HLA-DRA, HLA-G, HMX2, HOXB5, HOXD11, HPCAL4, HRNR, HS3ST5, HSPA6, IFI27, IFI44, IFI44L, IFI6, IFIH1, IFIT1, IFIT2, IFIT3, IFITM1, IFRD2, IGDCC3, IGFBP3, IGFBP4, IGSF9, IL18R1, IL1A, IL21R, IL23A, IL34, IL4I1, IL6, IL7, IP6K3, IRAK2, IRF7, IRF9, ISG15, ISG20, ITGAM, ITGB1, JAKMIP3, KBTBD8, KCTD16, KCTD2, KCTD4, KIAA1217, KIAA1755, KISS1, KLF4, KLLN, KLRC2, KRABD2, KRT14, KRT16, KRT18, KRT7, LAMA3, LCK, LFNG, LGALS9, LIMA1, LIMCH1, LIPC, LITAF, LMO2, LPCAT3, LPP, LRFN5, LRRC15, LRRC19, LRRC32, LRRC55, MAMDC2, MAN2A1, MAP2, MAP3K21, MAP3K3, MAP6, MATK, MBIP, MCOLN3, MCTP1, MCTP2, MEOX1, MFSD2A, MGARP, MISP, MLPH, MMP1, MMP12, MMP9, MPPED2, MSANTD3-TMEFF1, MT1E, MT1X, MX1, MXRA8, MYH14, MYH15, MYLK3, MYPN, NCF2, NEK8, NEURL3, NFAM1, NFE2L3, NFKBIE, NGFR, NID2, NIPAL4, NKPD1, NKX2-1, NLRP3, NNMT, NOD2, NRAS, NRG2, NRP2, NRROS, NTNG2, NTRK1, NUDT7, OAS1, OAS2, OAS3, OASL, OLFML2B, OLR1, OPHN1, OPN3, OR2T8, OR2W3, P2RX6, P2RY6, PARP10, PARP16, PARP9, PCDH17, PCDHA3, PCDHGA6, PCSK1N, PCSK9, PCYT1B, PDE1C, PDE4D, PDE7B, PDZK1IP1, PEX39, PHLPP1, PIK3IP1, PIK3R3, PIWIL2, PLA2G4C, PLAAT4, PLB1, PLEKHG6, PLP1, PLPPR2, PLSCR4, PMAIP1, PNPLA7, PPME1, PPP1R12C, PPP2R2B, PPP4R4, PRLR, PRR16, PRRT3, PRSS23, PRUNE2, PRX, PSAPL1, PSG1, PSG2, PSG4, PSG5, PSG6, PSG7, PSG9, PSMB8, PSMB9, PTGES, PTGFR, PTGIR, PTPMT1, PTPN14, PTX3, PXDNL, RAB38, RAB39B, RAP1GAP2, RARG, RASD2, RASGRP3, RASGRP4, RBKS, RBP1, RELB, RFLNA, RFX1, RFX8, RHEBL1, RHOG, RIGI, RND1, RNF144A, ROBO4, ROM1, ROR1, RP1, RRAD, RSAD2, RSPH4A, RTP4, SAA1, SAA2, SAMD11, SAMD15, SAMD9, SAMD9L, SAT1, SBSN, SCD, SCN2B, SCN3A, SEMA3A, SEMA3E, SERPINA1, SERPINF1, SERTAD4, SH3RF2, SHC3, SIGLEC15, SIRPB1, SLA, SLC15A3, SLC28A3, SLC2A9, SLC37A2, SLC39A2, SLC4A8, SLC52A3, SLC6A12, SLCO5A1, SLCO6A1, SMCO4, SORBS1, SP140, SP5, SPDL1, SPOCK1, SPRN, SSTR2, ST8SIA1, STAC, STEAP4, STRA6, SULT1A1, SYNGR2, SYT16, SYT5, TACC1, TAGLN, TAP1, TAPBPL, TENM2, TFAP2E, TFPI2, TIE1, TIMP4, TLDC2, TLE6, TM4SF19, TMEFF2, TMEM215, TMEM229B, TMEM263, TMEM52B, TMPRSS3, TMPRSS5, TNC, TNF, TNFAIP3, TNFRSF11B, TNFRSF14, TNFRSF8, TNFRSF9, TNFSF10, TNIP3, TNNT2, TPSG1, TRAF1, TRANK1, TRIM22, TRIM55, TRIM58, TRIM6, TRPC4, TTLL11, TYMP, UBA7, UBD, UMAD1, UNC13A, UPK1A, USP15, USP18, VAMP3, VASH2, VEGFC, VGF, VGLL3, VXN, WASF2, XDH, YPEL4, ZDHHC22, ZFHX2, ZFP36L1, ZMYND10, ZNF114, ZNF296, ZNF343, ZNF365, ZNF596
Column: mmc4.xlsx-Sheet1-List_of_genes_that_are_differentially_expressed_in_OVCAR8_cells_upon_USP15_knockdown

Genes (502): A4GALT, AADAT, ABCA1, ABCA5, ABCB1, ABCG2, ACAT2, ADAMTSL4, ADCY5, ADGRV1, ADSS1, ADTRP, AFAP1L1, AFAP1L2, AGMO, AHNAK2, AKR1B10, ALDH3B1, ALDOC, ALS2CL, AMY2B, ANKRD1, ANTXR1, ANXA6, AOX1, APOBEC3C, APOL1, APOL2, APOL6, AQP3, ARHGAP22, ARHGEF10, ARHGEF39, ARNT2, ARRDC3, ASRGL1, ATG9B, ATP2B4, ATP8B2, AUNIP, AXL, B3GALT5, B4GALNT4, BAIAP2, BATF2, BCAT1, BCO2, BEND7, BEST1, BHLHE41, BICC1, BIRC5, BMP4, BNIP3, C1orf115, C1orf116, C21orf58, C5, C6orf120, CA12, CA8, CAB39L, CALD1, CAMK2N1, CAPN5, CAPRIN2, CARMIL3, CASP1, CBLN3, CCDC148, CCND1, CD40, CD55, CDC25A, CDH2, CDH6, CDHR5, CDK5R2, CDKL2, CDKN2C, CDX2, CEBPD, CEP295NL, CFAP45, CFD, CHRNA3, CKB, CLCN4, CMC2, CNKSR2, CNTN1, COBL, COL4A3, COL4A4, COL5A1, COL6A1, COL9A2, CORO6, CP, CPM, CRABP2, CRACDL, CRIP2, CRMP1, CSF1, CSPG5, CSRP2, CTF1, CTSS, CTXN1, CXCL1, CXCL2, CXCL3, CYP2U1, DAB2, DBI, DCTPP1, DEPDC1, DGKE, DHCR7, DISP1, DLL1, DMBX1, DNAH5, DNAJA4, DNM3, DOC2A, DOCK4, DOK4, DPF1, DPYSL3, DRC10, DTX4, DUSP1, DYSF, ECM1, EFNB2, EGLN3, ELOVL2, EMP1, EN1, ENG, ENKUR, ENO2, ERAP2, ERC2, ETNK2, FAM131B, FAM43A, FAM50B, FAS, FAT4, FAXC, FBN2, FDPS, FER1L6, FERMT3, FGFR2, FHOD3, FIBCD1, FLI1, FLNB, FOS, FOSB, FOXG1, FRAS1, FSIP2, FUT4, FZD10, FZD7, GALNT14, GBP3, GFOD1, GGN, GJA1, GJA3, GJB2, GLDC, GLI2, GLIPR1, GNG3, GNG4, GOLGA8N, GPR176, GPRC5A, GPT, GPX3, GREB1L, GRID2IP, GRIK5, GSN, GUCA1B, GUCY1B1, H2BC12, H2BC21, HAP1, HHEX, HLF, HMGB3, HMGN3, HMMR, HR, HSD17B1, HSPA1A, HSPA1B, HSPA1L, HSPA5, HSPA6, HSPB8, ID1, ID2, ID3, IFI6, IFIT1, IFIT2, IFIT3, IFITM3, IGFBP2, IGFBP3, IGFBP6, IKBKE, IL11, IL18R1, IL20RB, IL33R, IL6ST, IL7, INHBA, IRS2, IRS4, ITGA1, ITGA3, ITPKA, ITPRIP, JMJD7, JSRP1, KATNAL2, KCNK5, KCNMB4, KIF26B, KIF3C, KLF13, KLF2, KLF6, KLHL11, KLHL13, KRT15, KRT38, LAMA5, LAPTM5, LDHA, LDOC1, LFNG, LGALS1, LIF, LIMCH1, LMOD1, LOXL4, LPIN1, LRCH2, LRRN2, MACROD2, MAGED1, MALL, MAML2, MAP7D2, MARK1, MEGF10, MEGF11, MEGF6, MEIS3, MEX3B, MEX3D, MIF, MINAR1, MMP10, MMRN1, MT1X, MT2A, MTFR2, MTMR10, MUC1, MVK, MXD1, MYEOV, MYH10, MYH3, MYH7B, MYL9, MYO15B, MYRIP, NAALAD2, NANOS1, NCR3LG1, NDFIP2, NDRG1, NEFM, NELL2, NEURL1B, NFKBIA, NIBAN1, NMNAT2, NNT, NOL4L, NOTUM, NPAS2, NRP2, NTRK2, NUPR1, OASL, OSBP2, OSCAR, OTUB2, OTUD1, OTUD3, PABPC4L, PALMD, PCDH12, PCDH7, PCSK1, PDGFA, PDGFB, PDK3, PEG10, PGBD5, PGF, PHYHD1, PKDCC, PLAT, PLAU, PLCD4, PLCXD2, PLEKHB1, PLIN5, PLOD1, PLOD2, PPARG, PRAME, PRC1, PREX1, PRKD1, PRKG2, PROCA1, PRTG, PRXL2B, PSCA, PTGS1, PTGS2, PTK6, PTPRO, PWWP3B, RAB36, RAB3B, RAC2, RADIL, RAPGEF3, RAPH1, RASGRP1, RASGRP3, RASSF5, RDM1, REEP1, RETREG1, RGCC, RGL1, RHOB, RHOV, RINL, RNF152, RNF157, RNF208, ROBO2, RP1L1, RRM1, RRM2, RUMY3, RUNDC3B, S1PR3, SCARB1, SCD, SCML2, SCN3A, SCN4B, SELL, SEMA3B, SEMA3D, SEMA7A, SESN3, SFXN3, SGK1, SH3TC2, SIGLEC16, SIMC1, SKOR1, SLC12A2, SLC16A14, SLC16A3, SLC16A5, SLC1A3, SLC22A15, SLC2A12, SLC2A3, SLC2A6, SLC40A1, SLC41A1, SLC43A1, SLC44A5, SLC6A8, SLC7A7, SLC7A8, SLC8A2, SLCO2B1, SLCO3A1, SLIT2, SMARCA1, SMPDL3B, SNCA, SNCAIP, SNED1, SNRNP25, SNX24, SOD2, SORBS2, SORCS2, SOX2, SOX4, SP140, SPACDR, SPARC, SPOCK1, SPRED3, SPRY2, SRGAP3, SRGN, STING1, STK17A, STRC, SULF1, SULT1A1, SULT1C4, SYT2, TAGLN2, TBL1X, TBX19, TBX3, TCIM, TEAD2, TEDC2, TENT5A, TFPI2, TGFBI, THBS1, TIMP2, TIMP3, TLE2, TMC5, TMEM106A, TMEM47, TMT1B, TNC, TNFRSF14, TNFSF13, TNIK, TNIP3, TP53I11, TP53I3, TP53INP2, TRAF1, TRIM46, TRIM7, TSPAN2, TSSK3, TTYH2, TWF2, UCHL1, UCP2, UNC5B, USH1C, USH1G, USP15, VASN, VAV1, VGLL3, VILL, WASF3, WNK4, WNT5A, ZBED6, ZC3H12B, ZDBF2, ZFAND2A, ZFP28, ZMAT3, ZNF114, ZNF365, ZNF385C, ZNF649, ZNF699, ZNF703, ZNF71, ZNF790, ZSCAN18
Column: mmc5.xlsx-Sheet1-List_of_genes_differentially_regulated_in_TYK-Nu_and_OVCAR420_cells_upon_USP15_knockdown

Genes (277): ACP5, ACSL5, ACTN2, ADAMTS4, ADAMTSL1, ADGRG1, ADM, ALPL, ANKRD34B, ANO1, ANXA3, APOL1, APOL3, APOL6, ARSJ, AS3MT, ATL3, ATP6V0E1, ATP8B1, AVPI1, AVPR2, BCAN, BHLHE41, BIRC3, CA8, CALHM5, CASS4, CCDC78, CCDC80, CCL5, CCN1, CD37, CD70, CD82, CDH22, CEACAM1, CFB, CHST2, CHST4, CIMAP1B, CITED1, CLCN4, CLDND1, CLEC2B, CNIH3, COL16A1, COL17A1, COL4A4, COL7A1, CPNE5, CPT1A, CRYBG1, CSF1, CSF2RB, CSRP1, CTDSP2, CTSS, CXCL1, CXCL11, CXCL2, CXCL5, CXCL8, CXXC4, DDAH1, DDTL, DDX60, DERL3, DGAT2, DHX58, DLL1, DPP4, DRP2, DUSP1, EDN1, EGR1, EMP1, ENC1, ENPP2, EPHA7, ESM1, EVA1A, F2RL2, FAM110D, FAM167A, FAM43A, FBLIM1, FCHO2, FOXF1, FRMD4A, FZD9, GALNT3, GCNT2, GFRA1, GGT1, GNG2, GNPDA1, GOLGA7B, GPRC5A, GUCY1A2, H1-2, H2AC11, H2BC21, H6PD, HCN4, HDAC9, HELZ2, HERC5, HEY1, HHIPL2, HLA-B, HLA-DOB, HOXD11, HPCAL4, HSPA6, IFI44, IFI44L, IFI6, IFIH1, IFIT1, IFIT2, IFIT3, IGDCC3, IGFBP3, IGFBP4, IGSF9, IL18R1, IL1A, IL34, IL4I1, IL6, IL7, IRAK2, IRF7, IRF9, ISG15, ISG20, ITGB1, KBTBD8, KIAA1217, KIAA1755, KLF4, KLLN, KRT18, KRT7, LAMA3, LFNG, LGALS9, LIMCH1, LITAF, LMO2, LPP, LRFN5, LRRC15, MAN2A1, MAP2, MAP3K21, MATK, MCOLN3, MCTP1, MGARP, MMP1, MMP9, MPPED2, MT1E, MT1X, MX1, MXRA8, MYH14, MYH15, MYPN, NCF2, NEURL3, NFE2L3, NFKBIE, NID2, NKX2-1, NLRP3, NNMT, NRG2, NRP2, NRROS, NUDT7, OAS1, OAS2, OAS3, OASL, OLFML2B, OPN3, PARP10, PARP9, PCDH17, PCDHGA6, PCSK1N, PCYT1B, PDE1C, PDE4D, PDE7B, PIK3IP1, PLA2G4C, PLAAT4, PLB1, PLEKHG6, PLPPR2, PPP4R4, PRR16, PRSS23, PRUNE2, PSMB8, PSMB9, PTGES, PTGFR, PTGIR, PTPN14, PTX3, RAB39B, RAP1GAP2, RARG, RASD2, RASGRP3, RBKS, RBP1, RELB, RFX8, RHEBL1, RIGI, RNF144A, ROBO4, ROR1, RSAD2, RSPH4A, SAMD11, SAMD9, SAMD9L, SAT1, SCD, SCN3A, SEMA3A, SEMA3E, SERPINF1, SERTAD4, SH3RF2, SLC37A2, SLCO5A1, SLCO6A1, SORBS1, SP140, SPOCK1, SSTR2, STAC, SULT1A1, SYT16, SYT5, TACC1, TAP1, TAPBPL, TFPI2, TIE1, TLE6, TMEM229B, TNC, TNFRSF14, TNFRSF9, TNIP3, TRAF1, TRANK1, TRIM58, UBA7, UNC13A, USP15, VEGFC, VGF, VGLL3, ZDHHC22, ZFP36L1, ZNF114, ZNF365, ZNF596
Column: mmc6.xlsx-Sheet1-List_of_shared_genes_that_are_differentially_expressed_in_TYK-Nu_and_OVCAR8_cells_upon_USP15_knockdown

Genes (74): ALOXE3, ANK3, APOL1, APOL6, BHLHE41, C1S, CA8, CBR3, CCL20, CD74, CLCN4, COL4A4, CSF1, CTSS, CXCL1, CXCL2, CYTH4, DEPP1, DGKG, DLL1, DUSP1, EMP1, FAM43A, GPR35, GPRC5A, GRB10, H2AC25, H2BC21, HSPA6, IFI6, IFIT1, IFIT2, IFIT3, IGFBP3, IL18R1, IL7, LFNG, LIMCH1, LRRC32, MT1X, NGFR, NKPD1, NRP2, OASL, PIK3R3, PSG1, PSG6, RASGRP3, RND1, SAA1, SAA2, SCD, SCN3A, SERPINA1, SLC2A9, SP140, SPOCK1, STRA6, SULT1A1, TFAP2E, TFPI2, TLDC2, TNC, TNFRSF14, TNIP3, TNNT2, TRAF1, TRPC4, TYMP, USP15, USP18, VGLL3, ZNF114, ZNF365
Column: mmc7.xlsx-Sheet1-List_of_shared_genes_that_are_differentially_expressed_in_OVCA420_and_OVCAR8_cells_upon_USP15_knockdown

Paper: PMC13571140
